Paper: PMC12527634
Gene lists read by software from the paper's tables and supplementary files (Rummagene). Names were converted to human gene symbols, whatever the organism studied; row order is not kept.

Column: crt-2024-1119_S5_Table.pdf-0-Gene
Genes (47): ABCD1, DPEP2, ABHD4, CIDEA, AGPS, ALPI, CYP2D6, CYP2R1, CHKA, CYP24A1, DHCR7, ACSL3, ACOT7, AGMO, ARSF, ELOVL3, CHD9, ACOXL, ACSL5, ACOX2, CHKB, ALOX12B, ACAT2, ACSS3, ACSBG1, ANGPTL4, CYP27A1, BMAL1, BDH2, ACOT12, B4GALNT1, CYP2U1, CH25H, CYP4B1, CYP4F3, ARF3, CERS4, ARSI, ABCC1, CIDEC, B3GALNT1, ARSG, ELOVL2, ASAH1, CYP17A1, ACAT1, ACER1

Column: crt-2024-1119_S5_Table.pdf-1-ELOVL6
Genes (25): INPP4A, FA2H, KPNB1, GPAM, GPD1L, INPP5J, HACD4, EPHX2, G0S2, HTD2, INSIG2, HACD1, GDPD1, FAAH, FHL2, ESYT3, LBR, HSD17B13, FABP1, HSD17B7, FDPS, GPAT3, HPGDS, FITM1, HMGCLL1
